Gene lists read by software from the paper's tables and supplementary files (Rummagene). Names were converted to human gene symbols, whatever the organism studied; row order is not kept.

Genes (12): GNB2, GRB2, HSP90AA1, HSP90AB1, MAPK1, MDM2, PDPK1, PPP2CA, THBS1, TP53, YWHAQ, YWHAZ
Column: MOL2-9999-0-s005.docx-0-Protein

Paper: PMC13621434
